Gene lists read by software from the paper's tables and supplementary files (Rummagene). Names were converted to human gene symbols, whatever the organism studied; row order is not kept.

Genes (13): ACADM ACADVL ACAT1 ASS1 BCKDHA BCKDHB BTD CPS1 GCDH HLCS IVD PCCA PCCB
Column: 13023_2023_2726_MOESM2_ESM.xlsx-Table_S2-Table_S2_Vairant_spectrum_of_13_IEMs_genes_reported_in_Chinese_population; 13023_2023_2726_MOESM1_ESM.xlsx-Table_S1-Table_S1_The_detailed_information_of_collected_patients_and_variants_and_inclusion_exclusion_reasons_on_a_case-by-case_basis
Caption: All the unique variants identified were listed in Additional file 2 (Table **S2**)  Supplementary Material 2

Genes (9): ACADM ACADVL ACAT1 ASS1 BCKDHA BCKDHB BTD CPS1 GCDH
Column: 13023_2023_Article_2726.pdf-2-Gene

Genes (11): ACADM ACADVL ACAT1 ASS1 BCKDHB BTD CPS1 GCDH HLCS IVD PCCA
Column: 13023_2023_Article_2726.pdf-4-Gene

Paper: PMC10262587
